Paper: PMC13740155
Gene lists read by software from the paper's tables and supplementary files (Rummagene). Names were converted to human gene symbols, whatever the organism studied; row order is not kept.

Column: S1368980024002337sup001.docx-1-Gene
Genes (8): APOA5 APOB APOE GCKR HGFAC NCOR2 PCSK9 TIMD4
